Paper: PMC12004571
Source: Rummagene, which extracts columns of genes from supplementary tables. Genes are given as human symbols even where the study used another organism, and not in the table's order.

Column: 12931_2025_3200_MOESM1_ESM.docx-0-
Genes (25): C3, C4A, CCL13, CCL19, CCL20, CCL3, CCL8, CXCL1, CXCL10, CXCL11, CXCL5, CXCL6, CXCL8, CXCL9, FGF19, IFNG, IL17C, IL6, IL7, OSM, S100A12, SIRT2, STAMBP, SULT1A1, TNFSF14

Column: 12931_2025_3200_MOESM1_ESM.docx-1-
Genes (8): CCL13, CCL19, CCL20, CCL3, CXCL8, IFNG, SIRT2, TNFSF14

Column: 12931_2025_3200_MOESM1_ESM.docx-4-
Genes (46): ADGRG1, AGR2, AIFM1, BANK1, BID, BTC, CALCA, CAPG, CRH, CSNK1D, ERBIN, FGR, FKBP1B, FOSB, FOXO1, HAVCR1, INPPL1, LAT2, LHB, MAP4K5, MAX, MVK, NBN, NCF2, NOS3, NPPC, NUB1, NUCB2, PRKAB1, PRKRA, PTN, PTPRJ, PVALB, PXN, RASSF2, RRM2B, SERPINA9, SMAD1, STX8, TIGAR, TMPRSS15, TNNI3, TOP2B, VASH1, WAS, YES1

Column: 12931_2025_3200_MOESM1_ESM.docx-5-Protein
Genes (21): AIFM1, BANK1, CALCA, CSNK1D, FKBP1B, FOXO1, HAVCR1, INPPL1, MAP4K5, MAX, MVK, NUB1, PRKAB1, PTPRJ, RRM2B, SMAD1, STX8, TNNI3, TOP2B, WAS, YES1
